Source: Rummagene, which extracts columns of genes from supplementary tables. Genes are given as human symbols even where the study used another organism, and not in the table's order.

Genes (9): FAS, CXCL8, CSF2, IL17C, CASP8, CD8A, IL2, IL4, IL10
Column: main.nxml-Table_3-Genes

Genes (10): CASP8, CD8A, CCR6, CSF2, MPO, IL4, FAS, IL10, IL17C, CXCL8
Column: main.nxml-Table_4-Genes

Paper: PMC12510005
